Paper: PMC8979147
Gene lists read by software from the paper's tables and supplementary files (Rummagene). Names were converted to human gene symbols, whatever the organism studied; row order is not kept.

Column: 41387_2022_Article_188.nxml--Focus_group
Caption: **1**  Characteristics of participants in focus group interviews (n = 31)Diabetic drugsF1F2F3F4F5F6F7F8F9
Genes (7): F5 F2 ATP5PF F3 F7 F8 F9
